Paper: PMC12310540
Gene lists read by software from the paper's tables and supplementary files (Rummagene). Names were converted to human gene symbols, whatever the organism studied; row order is not kept.

Column: 41375_2025_2660_MOESM1_ESM.pdf-0-JAK2
Genes (9): CALR, CBL, CSF3R, KIT, KRAS, MPL, NF1, NRAS, SH2B3

Column: 41375_2025_2660_MOESM1_ESM.pdf-0-DNMT3A
Genes (9): ASXL1, BCOR, BCORL1, EZH2, FLT3, IDH1, IDH2, NPM1, TET2

Column: 41375_2025_2660_MOESM1_ESM.pdf-0-SRSF2
Genes (7): CUX1, PHF6, SETBP1, SF3B1, STAG2, U2AF1, ZRSR2

Column: 41375_2025_2660_MOESM1_ESM.pdf-0-NFE2
Genes (6): DDX41, GATA2, GNAS, PPM1D, PTPN11, TP53
